Paper: PMC4916297
Source: Rummagene, which extracts columns of genes from supplementary tables. Genes are given as human symbols even where the study used another organism, and not in the table's order.

Column: bcj201628a.nxml--Kinase_gene
Caption: Twenty-nine patients with kinase fusions were identified (**Table 1**)  Kinase fusions identified in this studyABL1PDGFRBCRLF2JAK2EPORLYN
Genes (6): ABL1, CRLF2, EPOR, JAK2, LYN, PDGFRB
